Paper: PMC12723181
Gene lists read by software from the paper's tables and supplementary files (Rummagene). Names were converted to human gene symbols, whatever the organism studied; row order is not kept.

Column: IJOG-2025-9236117.nxml-Table_1-Gene_name
Genes (15): CENPU BIRC5 CDCA5 RRM2 NCAPG CENPF TK1 MKI67 EZH2 NUSAP1 BUB1B ECT2 AURKA TOP2A TPX2
